Paper: PMC11726005
Source: Rummagene, which extracts columns of genes from supplementary tables. Genes are given as human symbols even where the study used another organism, and not in the table's order.

Column: AGE-56-0.nxml-TABLE_2-Gene
Genes (43): ABCC5 ANGPTL4 APOD ATP2B2 CHAC1 CHADL CNTNAP4 COBL COL11A2 COL2A1 EFNB1 EFNB2 EPHA3 EYA4 FBXO2 GPM6B HHIP HOXD10 IL15 ITGA4 LAMB3 LAMC2 LGALS1 LOXL2 LRRN3 MME NR2F1 NR2F2 NTRK2 OGN P2RY6 PARVB POU3F4 RBPMS2 ROBO1 ROBO2 SENP6 SLC2A3 SLC38A3 SMPD3 SOSTDC1 SOX10 TRPM3

Column: AGE-56-0-s002.docx-0-Gene
Genes (16): ANGPTL4 APOD CALCRL COL1A1 COL5A2 FRMD4A GLS GULP1 ITGA4 ITGAV LOXL2 ROBO1 RUNX2 SLC40A1 SPARC TRPM3
